Gene lists read by software from the paper's tables and supplementary files (Rummagene). Names were converted to human gene symbols, whatever the organism studied; row order is not kept.

Genes (5): C6orf47 BAG6 GPANK1 PRB3 CLIC1
Column: 41392_2025_2489_MOESM2_ESM.xlsx-S1a_883_PitNETs_tissue_bulk-Unnamed_7; 41392_2025_2489_MOESM2_ESM.xlsx-S1b_108_PitNETs_PBMC_bulk-Unnamed_6

Genes (1004): SLC39A5 DDX49 CHRNG RGS1 MTARC1 PCYT1B GRHL1 VMP1 STK10 HPGD RAC2 IGSF6 NEXN BCL7C PTGIR SELL SCARF1 KCNQ1 CSTA RHOBTB3 XK GUCY1A1 SGSH ALKBH4 PHOSPHO1 TSPAN9 CST3 VPS37C ARAP1 MAP1A TWF2 MAP2K3 FGR ATOSB TBXA2R ITGB5 MFNG MDM2 ARHGAP30 ARID3A CPNE2 FKBP8 WDR97 RELT AQP10 MYLK H2AC19 VIL1 HLA-DRA PRMT2IP ZDHHC21 PRR7 TNFRSF4 BRAT1 ABCC3 UBE2D1 TNFSF4 ZBED1 ARMH1 HDGFL2 GRK2 TYMP CABP5 IL17RA RGS6 TOR4A SNURF BST2 MPEG1 VEPH1 CARD11 SESN1 AURKAIP1 ZNF316 C19orf38 ASDURF P2RY1 CMTM5 RPS9 CDK5R1 SMCO4 RASGRP4 SLC2A9 FCN1 ENDOD1 PLOD2 ZNF524 CLCN3 GCA COL18A1 RAB11A LAPTM5 B4GALT6 MCEMP1 P2RY12 KMT5C KLRC4 GNA15 MYO1F LAT2 PTGS1 TNFRSF10B MEFV BEND2 ZNF581 TSR3 SERPINA1 TMEM176B FCGRT MT-ND1 CYP1B1 ABTB1 THEMIS2 RNF135 MAP1B CERKL F13A1 PPM1F TGFB1I1 CCR1 FBXL22 SLC24A3 ARAP3 GLT1D1 CARD9 H3C14 MEIS1 TMEM121B CD74 NME1-NME2 BRI3 ARRDC1 ATP6V0D1 REEP4 GPR22 IL2RB IL5 GLMN TRIOBP RASA4B PREPL ADM5 SPEF2 ARHGAP9 SMOX FGL2 CSNK1D PCSK6 FASN ITGB2 SLC16A3 LTF MT2A MT1X UPK3BL1 ABCC6 RNF208 GCNT1 BGLAP CD14 ZNF138 ANKAR LCN2 CENPB SYK ARHGAP6 PF4 NFAM1 IMPDH1 HMOX1 ARRDC4 SEC14L5 TRABD LIX1 CDC42EP1 MAP7D1 SLC19A2 TMEM129 ARHGAP4 CPVL CITED2 NAALADL1 AURKB ARMC3 PTGDS ABHD17A ZNF787 ZNF768 SIGLEC9 HSPA1B ITGAX LGALS2 PLXNB2 WLS CXCL14 C19orf33 ENO1 CTSH SCO2 IGF2BP3 FHL1 SASH3 BMP6 TMEM86B SLC37A2 SIGLEC14 MT-ND3 COLGALT1 OCEL1 GPSM1 ADISSP CNN2 ITGAM DEFA1B NPIPA5 TMEM276 PLEKHA5 ABCG1 TTLL7 ZNF385D C1orf198 TREX1 RILP TNFSF13 HBA2 TLR8 TMEM88 SMIM18 OBSCN RPUSD1 ALDH2 CCDC9 HSPH1 IRF1 UBTD1 ADAM15 ADCY7 SULT1A1 CCR2 BTLA KDM5D MMD TNFSF12-TNFSF13 CYP27A1 NIBAN3 EHBP1L1 PSAP TMEM160 TMEM40 PLP2 RNPEPL1 SIRPA MYO15B DOHH F2RL1 PEX11G ADAP1 TSPAN13 CYB561D2 MPIG6B ADAT2 TDRP HLA-DRB1 IL6ST CD300LB DNM3 ATF4 MNDA CH25H RPS4Y1 IPO11 AGPAT2 ABO PIDD1 HAMP ZNF414 RAB43 KIF1C IER2 SLC75A1 NLRP12 FAM89B LRCH4 CTNNAL1 SIGIRR TOMM40 TNFRSF10C VCAN MT-ND6 PDGFA BOP1 RRP7A TBC1D10C GGTA1 PARD3 CCDC88B PRAM1 HBB LIMD2 FTL SPNS1 ARRB1 S100A8 NCKAP5L PEX16 RHOBTB1 NPFF ARRDC2 RASAL3 CAMKK2 DHRS4L2 CTDSPL PNPLA2 TEAD2 NAGLU NELFB CCIN UTY GAS7 LIME1 CDK18 DUS1L ASB13 PLD4 ITGB7 MFSD12 SLC67A1 CXCL8 H2AC17 GFI1B SPRY1 EREG PEDS1-UBE2V1 BEX1 CACFD1 ESRRA ZBTB16 ODF2L PIK3C2A TMCC2 ADAM8 ASGR2 HOMER3 TMED9 ADM FOLR2 TMEM132A MSRB1 MFN1 GPAT3 TNRC18 ZNF467 MRPL41 AIF1 LTBP1 APOBEC3A STXBP2 EMILIN2 VAMP8 RAB27B SLC27A1 KIAA1586 IL1RN SLC19A1 BID CA2 PFKL SLC22A1 PLEC PLIN2 SLC2A8 AHI1 OR2B11 MPL PLAUR PROS1 PHACTR1 AP2S1 ATF5 ESAM DOK3 LILRB2 HIP1R DMTN CYTH4 ROGDI OAF LCP1 CLDN5 PSTPIP1 TRIM58 TNFAIP2 FAM177B PPL PLCB2 IL10RA IKBKG NDST1 S100A9 DCXR OST4 C8orf82 FKBP5 S100A6 SLC43A3 GRN FCGR1A USP9Y CSF3R PDK4 RASGRP2 ANPEP AP1M2 TIMP2 ITGA2B PID1 TREML1 PTPRCAP TMEM238 OSBP2 LINGO3 WAS BCL3 PGGHG PRDM1 SPOCD1 MGLL RAB44 TNFRSF1B STX11 PEG10 DNAH7 ODC1 MAP3K7CL ASTL BARD1 NT5C3A SNAPC2 CRB2 RAVER1 GNAZ BEGAIN IL1RAP ICAM3 MBD3 IFNG LFNG HLA-DMB HBM DGAT2 TRAPPC3L FPR1 CMTM3 TMC6 RARA NAGA NADK PPT1 MGST1 CFAP161 YDJC MYL9 TRIM28 LY86 CD68 HCST LGALS9 SLC35G2 ARRDC3 OSM QPCT ASAP2 RGS19 RAB3D ARHGAP18 GMIP MMRN1 NCF1 CAMK1 RAB34 PDXK CEBPA MT1E MEGF6 IL6 CCL3 ZBTB7A FREY1 MFAP3L SCG2 COTL1 ACRBP PDLIM7 ATP9A FRAT2 LST1 PLN SEMA4C CASTOR1 CD7 H2AC11 RPS6KA4 RELB ULK1 PGLS PARVG SCAF1 STARD10 PPP1R9B CSF1R CAVIN2 VIPR1 EFHD2 MRPL12 TUBA8 ALDH1A1 CLEC1B ZFPM2 CMTM1 CHURC1-FNTB MTURN MTFP1 NICOL1 ISYNA1 MLST8 SELP IRF7 TSPO MTMR11 MYD88 TFPI PRKAR2B JAM3 RASSF7 HLA-DRB5 P2RY8 SYTL4 RHOG WASF3 OSCAR TCEA2 MC1R MLH3 BTG3 CES1 PLA2G15 RAB20 TKT RNH1 TPRN SYN1 STAT5A CBFA2T3 MYC CD300C NUBP2 PLXND1 CFAP20 SEPTIN5 NACA2 SYNE3 C19orf25 PSMB10 CCL3L3 ZAP70 TCIRG1 SGK1 CFP MAPKAPK3 CD82 RADX MAL TMEM64 SLC1A3 TMEM176A TMEM204 SLC7A7 RNF130 RHOF CSF2RB H1-0 PRELID1 TRMT13 PDE5A AMDHD2 CXCL2 FCAR SLC43A2 LRP1 GET4 AQP3 RRBP1 LRP3 ARL4A PKN1 HBA1 HLA-DQB1 UNC93B1 EPN1 EIF3CL SNED1 PMF1-BGLAP LYZ RXRA MNT KCNE3 LEPR ALDH16A1 ZNF260 CD6 SPARC BET1 TMC8 MUC1 PLAAT1 NAB2 H4C2 PLK2 RGS18 PKP2 NOTCH1 PADI4 CKAP4 NCF2 CLIC4 DNAJC6 ZNF385A HLA-DPA1 ZNF784 CORO1A ISOC2 FAAH CTSD INTS1 SLC16A5 IFNGR2 CD93 HEMGN SERPINB8 CENPK IL1R2 TNFRSF14 PRKG1 GP9 KLRC2 CCNH APRT SLPI CLU LRRC25 CBX4 ATP2A3 HSD11B2 CAMP SLC46A2 SCRG1 CD69 GUCY1B1 JAML STON2 IL27RA SEMA4A NACC2 HORMAD1 SLC2A6 LILRA2 ELL2 TNNC2 CTTN SLC66A1 TELO2 MT-ATP6 CXCL5 KLF9 BEX3 MOB1B PSENEN ZFTRAF1 APLP1 ITGAL PIK3R5 ALOX5 MAMDC4 TCEAL9 QSOX1 CNPY3 ARHGAP27 PKHD1L1 SH3TC2 IL16 HCK YIPF4 SLC15A3 MARVELD1 IBA57 TNFSF13B ENPP4 ZFY TM7SF2 CALD1 TTYH3 LILRA1 RPL36A-HNRNPH2 SPNS2 DDX3Y SPX TALDO1 LMNB2 ELF3 APOBR HSPE1-MOB4 SCGB3A1 HK3 C21orf140 LSP1 VSIR PBX1 CD9 DTHD1 CDC14B NINJ1 TUBB1 VSTM1 TPM1 FBRSL1 PRL S100A4 LCK CYBA COL8A2 PDLIM1 LILRA5 SREBF1 PLPPR2 MYL5 MYCT1 RNASE2 MYEOV ELOVL7 OGFR CORO7 MYADM UNKL CLEC10A COMT ACAP3 LTB DGCR6L APOC1 MUC6 FAM20C PF4V1 PRR5-ARHGAP8 UBALD1 DNAJC5 RTN1 FSTL1 TOM1L1 FMNL1 ZNHIT2 MT-ND4L CAPG KIAA2013 RBM38 FAXDC2 NCKAP1 CMTM7 CTSZ ANKRD28 EIF4EBP1 WEE1 PRUNE2 ARHGEF10L AP5B1 STEAP4 HGD FN1 LGALS3 CD300E IFI30 ABCD1 NOD2 TMEM184A NIBAN2 ITPK1 IL6R ARPIN RNF126 GPBAR1 GMEB2 LY6G6F PILRA RIN3 FAM174C SLC39A13 CD86 ICAM1 GP1BB SCG5 DUSP23 LILRA6 RBM47 ANXA2 IRAK1 DYSF RNPEP GNAI2 FAM174B CD33 TAFA2 SLC40A1 PLAU UCHL1 ARHGAP45 SUN2 SLC25A29 BRCA2 MIURF ASPSCR1 TOM1 HLA-DPB1 TSC22D1 PTAFR SECTM1 CHGB CDK14 DOK2 SHKBP1 PYDC5 PVALB DAB2 ALOX12 OLIG1 PPBP AGTRAP TTC7B SPN FGFRL1 NODAL ZNF628 FES APLP2 TP53I11 REXO1 MVD GASK1B ARRB2 CTBP1 GFOD1 S100P FGD3 CD4 MRPS31 ASGR1 PRKACA ALDH1A2 MMP25 ABLIM3 LRP10 HMBS PDE3A TYROBP CD200 TRIM73 P2RY11 DEFA4 PI3 GPR162 CYBB PIM3 SH3TC1 ITGB3 LMO2 PIK3CD SLC66A2 ITGB3BP PKD1 PDZK1IP1 METRNL KLF16 ZDHHC12 TMEM158 LIMS1 SNX20 ATG2A NFATC1 PADI2 ANKRD13D CENPX PANK4 MS4A6A CD101 IFI44L MAFK PTPRE ADAMTSL4 CRTAP EMP3 GAA LGALSL FOSL2 GPSM3 S100A12 FBN2 ITPRIP PLOD1 AGPAT3 FBP1 HLA-G MT-ND2 AVPI1 TMEM119 ALDH3B1 NRGN SLC24A4 CEP44 ARHGEF40 TGFBI GSTZ1 RETN NCF4 MYOM2 SLC27A3 SPI1 ARID5A GNG11 MT-ATP8 CDA DEFA3 ADAP2 GADD45B C5AR1 SH2B3 EGF TMSB10 PRXL2B GAB1 BST1 AKAP19 PGRMC1 GRAMD1A ENG KLHL26 ENKUR POLE4 BLVRA TAS2R14 PLBD1 VPS13A MYO1G PLA2G12A GABARAP B3GNT7 FRA10AC1 ARHGEF12 ATAD3A INAFM1 GLIPR2 S1PR4 KIAA0930 POMZP3 SPDL1 FCGR3B IQSEC1 LILRB4 RASSF2 MAOB KIF2A MMP17 ELANE GRK6 TGM1 FRMD3 PEAK3 RBP7 NPIPB9 GSDMD TP53INP1 LYPLAL1 PEAR1 TSPAN4 CTSS GNAO1 ZACN CIMAP1A THBS1 NAT14 CFD DNAJB4 SYTL1 TAL1 WNT4 TOR2A BLVRB ZNF689 PTCRA KLHL35 SH3BGRL2 FMC1-LUC7L2 PYCARD CFAP410 STX10 ABHD14A-ACY1 SLFN14
Column: 41392_2025_2489_MOESM3_ESM.xlsx-S2a-Supplementary_Table_2_Differentially_expressed_genes_and_enriched_pathways_between_tumor_PBMC_and_normal_PBMCs_Related_to_Figure_1

Genes (328): VGF FLT3LG PCDH15 IL7 OLFM2 PENK IGFBP7 LAMC2 PTN MUC20 GH1 FGFR3 COL21A1 SORL1 SLC7A5 S100A10 FTL SPINT1 GDF15 ANXA1 TCN2 COL10A1 GAL PDGFD CTF1 NTS GPC1 CNTN1 LGALS1 PAPPA DSCAML1 CX3CL1 ECM1 COL9A2 SLITRK1 TTR LAMA5 LGI1 OAF VTN FSTL1 DLK1 PTPRO F12 PKD1 TNFSF12 IL6R AGER PRTG SFRP1 CNTFR CHSY1 CXCL16 ACE CCL28 CD74 IL17RA SAA1 PRXL2B NT5E LGALS3 AKR1C3 WFDC2 CARTPT SLC1A1 HSPG2 IBSP NPNT A2M BMP6 LOX BST2 COL6A6 SEMA3E HBEGF CLU ADM ESM1 CEACAM16 COL4A4 CD274 NRP2 EFEMP2 CRTAC1 CEACAM1 ESR1 DMKN GHR SPARC SLPI SULF1 DKK1 GLB1L2 FGF12 ADAM23 NRP1 TSPEAR F3 SRC FST CA2 NPY NRG1 SDC1 COL4A3 GSTP1 CD58 GNB3 PTK7 TNR WNT3 MET RELN NECTIN2 IL15 KLK11 PRL SHH CD9 OLFM1 LOXL1 XYLT1 BDNF LDLR C1QA NPTX1 COL8A1 BMP5 SERPING1 SPARCL1 LPL FGL2 COL9A3 ANGPTL2 SERPINF1 HPSE B2M THY1 GNAS FGF9 ANXA2 BMP1 CD82 WNT5B FBN1 CLUL1 PTPRD DSG2 GABRB2 LTBP4 C1QL1 MIF CDH1 TSHB SLIT1 CHL1 SFTPD LYN TSPAN1 FSTL5 FGF7 CD14 PTPRC CGA TNFSF13 WNT10A MERTK COL22A1 CNTN2 KL WNT4 PLTP COL2A1 IGSF10 SCG2 GH2 LTBP2 TAC1 IGFBP3 DKK3 RIMS2 IGF1 PRSS23 ROBO2 ALKAL2 GNAI1 PTPRZ1 MELTF AGRN EDIL3 AFP NRG2 TAC4 COL19A1 FGF10 CPVL IGFBP4 IL1RAP FGF18 CXCL13 PDGFC THBS4 SCUBE2 SPX TRH BCHE IGFBPL1 CCK COCH LAMA3 ITGB5 GGH PROS1 CD79B WNT9A F5 PTPRF SOSTDC1 COL6A1 COL28A1 CHAD SULF2 FCGRT GAS6 LRRC4C GFRA1 LAIR2 S100B PTH NMB GRP SCGB3A1 PLA2G7 VIM CTSC POMC FAT1 HTRA1 ITGA4 LAMA2 ARTN COL24A1 LIFR SDC4 EDN3 MST1 NPW SIRPA SERPINE2 THBS2 NELL1 INHBE CD44 NPPA TGFB1 NELL2 NRG3 FGF17 AGT LEFTY2 RBP4 CLEC11A CFC1 EPCAM NPTX2 KLK10 PXDN MFAP2 VEGFA LY96 BTC IL11 LAMB2 CEL MDK LYPD6 ST6GAL1 SEMA5A NXPH1 CFD CTHRC1 LAMB1 PRTN3 TNFSF10 LTF ZG16B MATN2 WNT11 CALCB SERPINA3 COL5A2 COL11A1 OLFM3 NXPH3 ANGPT1 ANGPTL7 LGALS3BP ENHO IGFBP5 SEMA3A ITIH5 CBLN1 EGFR BCAN HSPA1A RSPO3 FSHB COL16A1 GSN MSTN ALCAM GSTM2 NRG4 LHB MMP16 IL32 PLA2G1B SST FGF2 MIA INHA COL17A1 NCAN SRGN ITGA1 RLN2 COLQ GDF7
Column: 41392_2025_2489_MOESM8_ESM.xlsx-S7a-Supplementary_Table_7_Ligand-receptor_network_between_PitNETs_tumor_and_blood_Related_to_Figure_5

Genes (311): PLA2G1B PRL SLIT1 LYN MMP16 PRTN3 ANXA2 SLC7A5 LAMA5 CD44 SPX ITGB5 LIFR CNTFR BTC BMP5 ANGPTL7 SCGB3A1 LOXL1 GAL COL11A1 VIM FGF17 LOX NXPH3 AGRN NRP2 NPNT IGF1 ST6GAL1 GSN LEFTY2 MFAP2 CCL28 ECM1 SPINT1 PRTG FTL COL24A1 ENHO FSTL1 IBSP XYLT1 COCH VEGFA F5 TNFSF12 MIF ESR1 GNB3 RSPO3 COL21A1 CEL LYPD6 IL11 LAIR2 C1QA ANGPT1 LAMA2 TSPAN1 COL16A1 FSTL5 CPVL PTN ANXA1 WNT11 VTN WNT9A IGFBP7 EPCAM PRSS23 NPTX1 CFC1 NTS CD9 NPY DKK1 OLFM1 COL19A1 ANGPTL2 S100B ITGA1 WNT3 COL4A3 LAMB1 PROS1 SAA1 CD79B GNAS RIMS2 NRP1 FGF2 PTPRC CTF1 CHSY1 DMKN COL8A1 HTRA1 NT5E COL22A1 BDNF SRC PTPRF SDC1 LAMB2 PRXL2B SDC4 ESM1 SERPINA3 TRH PCDH15 MELTF COL2A1 COL6A6 COL4A4 INHBE EDIL3 FGFR3 WNT5B PTPRD CTHRC1 CNTN1 LGI1 NELL2 MSTN TGFB1 IGFBP4 IGFBP5 PDGFD PENK F3 COLQ CCK FCGRT RELN EGFR SPARC CD14 NRG3 NELL1 TCN2 SEMA3A BCAN IGFBPL1 NPPA GRP HBEGF MDK BMP1 LAMC2 CLUL1 SCUBE2 CTSC NRG2 COL10A1 TNFSF10 RBP4 SOSTDC1 CEACAM16 SERPINF1 ROBO2 SERPING1 CDH1 IL17RA TTR BCHE IL7 SLC1A1 GSTM2 BST2 KLK11 GH1 GGH FGF7 GLB1L2 LGALS1 PXDN WNT10A PDGFC AGT GSTP1 OAF SULF2 IL1RAP DSCAML1 PTPRO CHAD LTBP2 CLEC11A IL32 MIA ARTN CHL1 NRG4 F12 CX3CL1 FGF9 CALCB GPC1 FGL2 NMB ALCAM GAS6 LGALS3 SLITRK1 SHH FGF12 OLFM2 IL15 CD274 MET COL28A1 CGA LAMA3 TAC4 KL C1QL1 PTH NXPH1 TSHB HSPG2 FBN1 DKK3 AKR1C3 DLK1 ITIH5 CNTN2 INHA NCAN SST COL9A2 IGFBP3 PLTP HPSE SIRPA COL17A1 RLN2 FGF10 GHR HSPA1A CARTPT SRGN LRRC4C CD74 FST ADM TSPEAR TNFSF13 EDN3 FAT1 EFEMP2 SLPI THBS2 LTF THBS4 POMC TNR LTBP4 LPL COL5A2 GDF15 NPTX2 FLT3LG OLFM3 CXCL16 PKD1 GDF7 PAPPA NECTIN2 LGALS3BP CLU PLA2G7 DSG2 GFRA1 COL6A1 S100A10 CXCL13 ITGA4 SEMA5A CEACAM1 FGF18 NRG1 SEMA3E SULF1 A2M COL9A3 NPW LY96 LDLR SFTPD CD58 MATN2 IL6R B2M GH2 ZG16B PTK7 SERPINE2 MST1 IGSF10 AFP CFD THY1 CD82 SFRP1 TAC1 LHB ADAM23 BMP6 WNT4 FSHB
Column: 41392_2025_2489_MOESM8_ESM.xlsx-S7b-Supplementary_Table_7b_Ligand-receptor_network_between_PitNETs_tumor_and_blood_Related_to_Fig_6c

Genes (501): CCPG1 PJA1 PXDN CDK10 PARP6 ENPP5 TRAF3 LRCH1 BTK RNPEP ZCCHC7 SLC39A6 RALB WDR13 DDI2 ANKRD28 HEATR1 IRAG1 CEMIP DOCK1 MARCHF7 RASGEF1B ANKRD10 MRPS25 SSU72 TSPAN13 WLS SPA17 IRF2BP1 STYX CTPS1 PDE4B TOM1L2 LDHA LGALSL SPTY2D1 ST3GAL1 HDAC5 KLF11 PINK1 TOB1 GTF3C4 FERMT3 F2RL3 BLOC1S2 RASL10A VWF RLIM NEU1 NACC2 NDRG1 ENTPD5 LMNA FUS GYPC DYNLRB1 ST6GALNAC3 NIN MID1 LRP1 EZR CLK4 DXO ZNF830 ABCB6 PYGL SNX33 CHN1 FOXP1 STK24 HIP1R TPX2 SLC71A2 MAB21L2 SSBP4 PRKACA HERPUD2 CCNJL MED20 VWA8 ANXA11 TLE5 TNPO1 MCRS1 EML2 WDR25 SDF2L1 OST4 SORT1 MOSPD2 CFL1 HMOX2 OAZ2 SV2A PKM VAMP2 ZDHHC21 SUMO3 PRPF4 RAB11A SH3BGRL3 POLD4 TRPM1 XDH ALDOA HSPA8 PRKAR1A WNK4 FYB1 GNAS ERF RNF139 TNNC1 NIT2 ACTN1 ITGAV SNAP23 CCS PHTF2 ARL6IP1 RETREG1 CALM3 YPEL2 RIPOR2 KCTD18 DDIT3 ABCA7 TM9SF3 EMC3 PITPNC1 PDLIM7 ACTG1 RPP25 RAB8B TMED10 LYPLA1 VCL DENND3 CCNQ APH1B ADCY9 RAB10 MBD2 DNAH1 SSR4 PTP4A2 AAK1 STON2 ABL1 RHEB NRCAM TLN1 SLCO3A1 GABRA1 TMEM50A DENND4B CRAT KIAA0513 GP1BA FHOD3 AIDA LMO2 ESRRA S100A4 FNIP1 ACTB PRKG1 UBASH3B LYN MTMR10 CKB PAQR4 STK4 FER NSG2 P3H1 AIG1 AGRP CDC14C SV2B MIF IFFO1 VAMP3 LPCAT3 TMEM258 PDPR CEBPA UBE2D1 FOXK1 RAB1B EHD3 ESS2 TSGA10 CAMSAP2 VKORC1L1 YBX1 SLC24A5 GMPPB DNAJB2 SHPRH YBX2 MYH9 USP3 CHKA ZNF518A HLA-A ZNF281 DIAPH2 LOXL3 ATG4B ITM2C RC3H2 WDR44 CNIH2 PEAR1 ARRB1 OARD1 SPTAN1 DEDD TSPAN17 LONRF3 RTTN VASH1 NAXE YPEL5 ABTB1 ADCY5 USP2 MAGI2 LRRFIP2 PTPN11 SMG5 CHST12 HSPA2 CEP20 CELSR2 GALNT2 PPP1R13B NRAS RHOB TBC1D10B DOK4 ITM2B SLC28A2 UHMK1 PARVB MPP7 KALRN BRD3 MICOS13 SDF2 JAG1 FILIP1 DCLK2 MAP1LC3A PHF21B PFN1 ELOC ACHE TNNT3 NOD2 EBF1 SOD2 MAPK10 PAIP2 FKBP1A RBPMS2 FBXL17 GTPBP2 EIF1B PPIB VPS13B GRK5 FLNA PPIF SDHAF2 POU6F2 MOB2 CCDC88C MCF2L VASP RNASEK CHP1 CCNL1 KDELR1 PLEK CHRM3 CYB5R4 TRIM9 TAPBP FAM221B CDS2 SGSM3 IL12RB2 PER1 RAB37 CELF3 LAMP1 BRWD3 LRRC8C TG RAB6A SMTN SCAMP5 ZDHHC17 RASA3 SEMA5A TGFBR2 TGFB1 MGRN1 CCDC92 P4HB OTUD7B PGK1 BABAM2 CHMP6 CORO6 SMOX NDUFS4 ALOX12 UIMC1 PI4K2A MACROH2A1 CORO1B PRDX3 NAB1 ATP8A2 CDK16 PGAP2 SEPTIN9 TAF4B TLE4 POU5F2 PHLDA1 CHD1 ATF4 TTC19 PHACTR1 CIAO2A PFKL NUCB1 CAPZB WNK1 ATRIP SLC41A3 NSA2 PRKCA IREB2 RAB27B LYL1 NOL4L IDUA PYGO2 CAPN5 NPLOC4 GDE1 USP12 CCDC136 SPRTN GPT2 PCF11 JMJD6 TXNDC17 RTN3 RNF11 PHF12 COG5 BBS4 GCNT1 CARMIL1 KBTBD7 CNN2 AP1S1 TRA2A HPCAL1 LRIF1 CCDC97 GTF3C2 PAFAH1B1 SCO2 DPP8 CEP120 MGST3 STXBP1 GNAI2 GPCPD1 COX6B1 CD74 INTS9 ATP6V0E1 SH3RF1 SYF2 GTPBP1 SDCBP ZYX OTUD7A SNX1 PLXNA4 ST3GAL2 PTPN12 ASXL1 NEDD8 BCOR RAB11B RAB28 ATP2C1 OTUD4 MRPL20 PCCA TGFB1I1 SYPL1 ATL3 GSG1L GGA2 PRR7 DUSP7 DYNC1LI2 NLRX1 SELENOK TERF2 LASP1 PTK2 POLR2H MAP3K3 ERC2 MCU CITED2 ARHGEF12 G6PD EPG5 PEAK1 VGF WDR1 YTHDF3 AGPAT1 CTNNA1 AZIN1 IRF2BPL SLC35E2B RSU1 TTYH3 LPIN2 CANX RAP1A TAF9 SERINC3 GOSR1 BAG6 GP5 FUT8 SQOR ARL6IP5 AP3B1 IDH2 PHKB PPP1R12B UNC79 DNM1L GART BTG2 GALNS JAK2 RALBP1 PTPN9 ABCC3 SMARCD1 CDK17 NAMPT RPN2 RHAG CAPN3 MLEC VAT1 SCAMP1 BCL11A ANKRD13B NEURL1 TMEM62 ACER2 GET1-SH3BGR SNAP29 FN1 BRI3 NR4A3 CRLS1 PRKAB1 PROS1 PHF2 SKP1 MAP2K1 KLHL2 NKTR ACTR1B RAB7A SERINC5 HAPLN2 NUP62 GRB2 HID1 SLC12A6 EID1
Column: 41392_2025_2489_MOESM9_ESM.xlsx-S8a-Unnamed_1

Paper: PMC12627556
